Source: Rummagene, which extracts columns of genes from supplementary tables. Genes are given as human symbols even where the study used another organism, and not in the table's order.

Genes (6): MROH2A, AKR1D1, TJP2, NR1H4, NPHP1, ABCG8
Column: v1.xml-TABLE_4-Gene

Genes (70): PEX13, TRMU, BAAT, ACOX2, ABCC2, AKR1D1, VPS33B, POLG, TALDO1, PKD1L1, LIPA, DGUOK, PEX12, UGT1A1, SLCO1B3, FAH, ABCG5, PEX2, SMPD1, PEX26, VIPAS39, ABCB11, MKS1, DCDC2, NPC2, HSD3B7, MYO5B, ALDOB, HSD17B4, NPHP3, CLDN1, PEX19, GNAS, MPV17, PEX3, TJP2, AMACR, PEX14, NR1H4, DHCR7, NOTCH2, PEX11B, SLC10A2, TMEM216, ABCB4, ABCG8, PEX16, SERPINA1, NPHP4, PEX6, NPHP1, PEX7, PEX1, SLC51B, PKHD1, CC2D2A, HNF1B, CYP27A1, KMT2D, CYP7B1, SLC27A5, NPC1, JAG1, PEX10, SLC25A13, SCYL1, CFTR, SLC10A1, ATP8B1, PEX5
Column: LIV-46-0-s001.docx-0-Gene

Paper: PMC13726578
